Paper: PMC4108072
Source: Rummagene, which extracts columns of genes from supplementary tables. Genes are given as human symbols even where the study used another organism, and not in the table's order.

Column: v1.xml-Table_1-Target
Genes (6): EGFR ERBB2 IL6 IL6R TNF VEGFA
